Paper: PMC10771650 (part 1 of 2)
Gene lists read by software from the paper's tables and supplementary files (Rummagene). Names were converted to human gene symbols, whatever the organism studied; row order is not kept.

Column: 13073_2023_Article_1277.nxml--ID
Caption: genetic, phenotypic, and in silico prediction details of these variants is shown in Table **2**  Summarized overview of the 5'UTR variants that were prioritized as candidatesRDH12-NPHP4NMNAT1PRPF31NDPRD3MERTKPAX6ARL3PRPF4
Genes (9): F9, F7, F3, F8, F2, F11, F5, F10, ATP5PF

Column: 13073_2023_Article_1277.nxml--Gene
Genes (10): PRPF4, RDH12, RD3, PAX6, MERTK, NPHP4, NDP, NMNAT1, ARL3, PRPF31

Column: 13073_2023_1277_MOESM1_ESM.xlsx-Table_S1-Unnamed_1
Caption: We retrieved paired-end FASTQ files (GSE**1**)  Additional file 1: Table S1. Custom diagnostic gene panel comprising all IRD genes listed in either the Retinal disorders panel (v2.195) from Genomics England PanelApp or RetNet. Table S2. Publicly available multi-omics datasets derived from human retina used in this study. Table S3. Overview of the IRD sub-cohort from the Rare Disease arm of the 100,000 Genomes Project (Genomics England). Table S4. Primer sequences used in this study. Table S5. Overview of selected canonical and non-canonical protein-coding transcripts of IRD genes and their expression in adult human retina. Table S6. Genomic coordinates (GRCh38) of the regions in which variants were searched in this study (5’UTR analysis file). Table S7. Overview of the structure of 5'UTRs of the transcripts included in this study. Table S8. Comparison of 5'UTRs of non-canonical transcripts with respect to their corresponding canonical isoforms. Table S9. Overview of the performance of commercial exome capture designs on the 5’UTRs screened in this study. Table S10. Overview of the performance of commercial exome capture kits mostly used for the generation of our in-house WES data considering strict and padded designs. Table S11. Overview of all 5’UTR variants reported in IRD genes submitted to the ClinVar database. Table S12. Summarized overview of the distribution of 5'UTR variants assigned to more than one functional category. Table S13. Overview of the span of internal ribosomal entry sites (IRES) contained in the 5'UTR of IRD genes. Table S14. Illustration of the designed prioritization strategy applied to a selection of the identified variants. Table S15. Overview of additional variants reported for patients F5, F8, F11. Table S16. Overview of the 11 patients carrying the RDH12:c.701G>A (p.Arg234His) variant found in cis with RDH12:c.-123C>T
Genes (380): SLC7A14, LRIT3, PLA2G5, TLCD3B, AGBL5, FOXC1, BBIP1, TTPA, FREM1, RDH12, CTSF, CFAP418, CEP164, BBS7, ZNF423, EMC1, PRTFDC1, LAMA1, GRN, HGSNAT, BEST1, WASF3, SDCCAG8, GRK1, ZFYVE26, LRAT, CDH3, CTSD, TINF2, OFD1, DTHD1, NMNAT1, VAX1, ZNF513, ITM2B, IRX5, RCBTB1, AIRE, MERTK, GRIP1, CTNNB1, CTNNA1, KIAA1549, TYR, INPP5E, RPGRIP1, RS1, RGS9BP, BCOR, FAM161A, NRL, WDR19, PANK2, ARL3, NEUROD1, RDH11, CABP4, RP9, EFEMP1, TOPORS, LRMDA, FOXI2, CEP78, ACO2, CFB, KIF7, SSBP1, STRA6, LZTFL1, PITX3, TCTN3, AFG3L2, KLHL7, ABCC6, ALPK1, BBS9, TTLL5, IDH3B, MFSD8, CCZ1B, HTRA1, TCTN2, CNGA1, HARS1, TCTN1, CNGB1, RAB28, NYX, SAG, TMEM237, CWC27, WT1, HK1, RTN4IP1, ARL2BP, SPP2, VSX2, ALMS1, UBAP1L, PEX7, FRAS1, ADIPOR1, IDH3A, TUB, GPR143, NBAS, CHM, COL9A2, CA4, BBS5, TRNT1, KIF3B, MTRFR, PDAP1, IFT74, TMEM126A, ABHD12, TREX1, PCYT1A, ENSA, CFH, CEP41, TRPM1, SLC24A1, FOXE3, CLN3, POMZP3, IQCB1, USP45, ARSG, LRP2, SPG7, BBS12, OR2M7, PEX6, CEP290, ERCC8, MKS1, RBP4, LIG3, CYP1B1, ATP13A2, GUCA1B, GRM6, ADAM9, DYNC2H1, PCDH15, AIPL1, NDP, IMPG2, EYS, FSCN2, RHO, PRPF8, GNAT1, RP1, SLC38A8, CLN5, PCARE, ADAMTS18, MSTO1, CYP4V2, TTC8, PDE6G, OPN1LW, PODNL1, NPHP3, NPHP1, SLC45A2, BBS10, MMACHC, BMP4, ESPN, OPA1, AMN, VCAN, NAALADL1, GARIN4, RP2, CNNM4, PRDM13, ROM1, RB1, HMX1, MIEF1, GNB3, RIMS1, PDE6H, OPA3, SNRNP200, GP1BA, MFRP, DHX38, TIMP3, USH1G, RPE65, CNGA3, SAMD11, KCNV2, MYOC, ARL13B, WDPCP, TMEM67, ARL6, SRD5A3, SEMA4A, ELOVL1, OAT, GUCY2D, TTC21B, CROCC, CEP250, AMACR, KIZ, PLK4, CIB2, ZNF408, COL9A1, CCT2, HCCS, GNAT2, AHI1, AHR, C3, TRIM32, BBS2, CEP19, ATF6, IFT38, USH1C, CNGB3, LRP5, CTC1, FREM2, ITIH2, COL4A1, PGK1, LCA5, CERKL, PAX6, COL18A1, KCNJ13, MYO7A, RP1L1, KCTD7, MTTP, CLN8, POC5, ZPR1, TSPAN12, GDF6, OTX2, IRX6, ATOH7, ATXN7, NPHP4, PEX2, CC2D2A, FBLN5, ELOVL4, PROS1, PNPLA6, RLBP1, USH2A, TPP1, TEAD1, RPGR, NEK2, RPGRIP1L, OPN1SW, SMOC1, CDHR1, SLC25A46, COL11A2, AP3B2, TUBB4B, FLVCR1, PDE6A, POMGNT1, PRCD, B3GLCT, CUBN, TUBGCP6, PHYH, PRPS1, SLC37A3, WHRN, INVS, PRPF3, CDH23, RGR, CYP2R1, PRPF4, REEP6, TULP1, CRX, RAX2, ADGRA3, PDE6B, SOX2, CFAP410, MFN2, CACNA1F, HMCN1, VPS13B, DRAM2, MAPKAPK3, TMEM216, JAG1, ARHGEF18, DHDDS, GNPTG, SLC24A5, NUMB, GUCA1A, PITX2, BBS4, FZD4, RDH5, C2, COL2A1, CAPN5, SCAPER, MKKS, IFT140, BBS1, IMPG1, CLN6, PROM1, TIMM8A, CYP27A1, EXOSC2, MVK, ACBD5, IFT172, PRPF6, NR2F1, CRB1, FUT5, IMPDH1, CPLANE1, C1QTNF5, CLRN1, IFT54, ABCA4, CLCC1, DMD, IFT81, PRPH2, PAX2, TMEM231, PRPF31, P3H2, ARMS2, PEX1, PITPNM3, RGS9, TYRP1, ASRGL1, IFT27, UNC119, SPATA7, COL11A1, OCA2, PLD4, RD3, CSPP1, PDE6C, POC1B, KIF11, CACNA2D4, ADGRV1, TUBGCP4, WFS1, RIMS2, PDZD7, MAK, SLC6A6, PPT1, ERCC6

Column: 13073_2023_1277_MOESM1_ESM.xlsx-Table_S1-Unnamed_2
Genes (386): CACNA2D4, FOXI2, CEP250, ERCC6, SLC6A6, PEX7, RGR, TUBGCP6, CYP4V2, RPGRIP1L, ELOVL1, HMX1, SOX2, PDE6G, IQCB1, ZNF408, CNGA3, TUBGCP4, CEP41, TULP1, TCTN1, PCDH15, MFSD8, PCYT1A, ATF6, LAMA1, SCAPER, OPA1, PRPH2, NAALADL1, ITM2B, COL9A2, CDH23, AGBL5, TYR, HCCS, DHDDS, FREM2, PRPF8, AMN, IRX5, MSTO1, NPHP1, TTC21B, IFT81, ITIH2, MVK, MKKS, MTRFR, RDH5, PDE6H, KIF3B, VSX2, ZNF513, ADAM9, CA4, RPGRIP1, FRAS1, PITX3, IFT38, TRNT1, RGS9, TTC8, LCA5, KCNJ13, SPATA7, LZTFL1, BBS1, ACBD5, ATXN7, CLCC1, VPS13B, USH1C, RPE65, MYOC, UNC119, RS1, BBS2, MMACHC, UBAP1L, AMACR, DRAM2, MAPKAPK3, NPHP3, TOPORS, PEX1, ADGRV1, MYO7A, NEK2, COL2A1, RCBTB1, ABCC6, EMC1, TIMP3, CHM, RB1, FAM161A, CYP2R1, LRAT, WDR19, CEP290, NUMB, AIRE, CYP1B1, ABCA4, IMPDH1, SLC7A14, VCAN, WT1, KIZ, TSPAN12, PNPLA6, FSCN2, ADIPOR1, CEP164, COL18A1, DHX38, OTX2, OFD1, RIMS2, GP1BA, GRM6, SLC25A46, NR2F1, SLC24A1, PEX6, DMD, WDPCP, USP45, IMPG1, ARMS2, BBIP1, ADAMTS18, FLVCR1, RAB28, PANK2, ARL6, IFT140, KIAA1549, OPN1MW, BMP4, MKS1, TMEM126A, OR2M7, CRB1, SLC45A2, SNRNP200, PRPS1, CTNNA1, IFT74, MERTK, SAMD11, GRN, SPG7, GNPTG, TRIM32, NMNAT1, LRMDA, TRPM1, GNAT2, PDAP1, CLRN1, CTSD, PRPF6, IFT172, LRIT3, NRL, MFN2, ZPR1, JAG1, IDH3B, EFEMP1, SSBP1, OPN1LW, TUBB4B, KLHL7, BBS10, WHRN, KIF7, PITPNM3, MFRP, BBS4, CWC27, CUBN, AHR, ALMS1, RD3, CLN8, HARS1, MIEF1, CFAP418, CTNNB1, ARSG, LRP2, SAG, AHI1, CFH, CACNA1F, GNB3, POMZP3, IRX6, PROS1, C3, CSPP1, PHYH, NBAS, TLCD3B, GNAT1, LRP5, GPR143, PPT1, CNGA1, ATOH7, FUT5, TTPA, RBP3, ARHGEF18, RDH12, RBP4, DYNC2H1, BBS9, TMEM67, ZFYVE26, CFAP410, AIPL1, PROM1, CTC1, ACO2, AFG3L2, EXOSC2, IFT27, PITX2, KIF11, RHO, ARL13B, PAX6, PLD4, PAX2, PRPF31, PODNL1, IMPG2, CNNM4, ARL3, HGSNAT, HK1, CIB2, CTSF, CEP78, DTHD1, CFB, C2, SMOC1, RP1, ELOVL4, AP3B2, RDH11, USH2A, ABHD12, TCTN3, TREX1, ENSA, FOXC1, POC5, OAT, SLC38A8, KCNV2, NR2E3, CAPN5, ZNF423, PEX2, NEUROD1, C1QTNF5, GRIP1, VAX1, CRX, BBS5, SRD5A3, ERCC8, SPP2, TIMM8A, IKBKG, ESPN, GRK1, TMEM237, ATP13A2, PRCD, PRTFDC1, ALPK1, GUCY2D, FBLN5, CCZ1B, TYRP1, IFT54, PDE6A, PDZD7, TINF2, CABP4, P3H2, STRA6, FOXE3, CDH3, OPA3, CLN6, PRDM13, PCARE, MTTP, COL4A1, GUCA1B, RIMS1, BCOR, CLN3, PLK4, POMGNT1, PRPF4, CROCC, CPLANE1, OPN1SW, ADGRA3, TEAD1, PDE6C, TEX28, CLN5, TTLL5, TUB, COL11A2, BEST1, SLC24A5, PLA2G5, BBS7, RAX2, SDCCAG8, SEMA4A, NDP, MAK, ASRGL1, POC1B, FZD4, RP1L1, CNGB3, CNGB1, TPP1, TMEM231, ROM1, PDE6B, RPGR, CDHR1, B3GLCT, ARL2BP, IDH3A, RP9, WFS1, FREM1, TMEM216, TCTN2, HMCN1, RGS9BP, RLBP1, GARIN4, REEP6, GDF6, INVS, CCT2, CEP19, CERKL, COL11A1, INPP5E, LIG3, HTRA1, USH1G, BBS12, KCTD7, CYP27A1, OCA2, EYS, RTN4IP1, CC2D2A, PRPF3, PGK1, GUCA1A, NYX, COL9A1, SLC37A3, RP2, NPHP4, WASF3, GPR179

Column: 13073_2023_1277_MOESM1_ESM.xlsx-Table_S5-Unnamed_5; 13073_2023_1277_MOESM1_ESM.xlsx-Table_S6-Unnamed_4; 13073_2023_1277_MOESM1_ESM.xlsx-Table_S7-Unnamed_1; 13073_2023_1277_MOESM1_ESM.xlsx-Table_S9-Table_S9_Overview_of_the_performance_of_commercial_exome_capture_designs_on_the_5_UTRs_screened_in_this_study
Genes (378): ZPR1, PEX1, DTHD1, FRAS1, FZD4, CLCC1, HTRA1, C2, POMGNT1, HK1, IMPG2, CROCC, ADAM9, NDP, POMZP3, RPGRIP1, DYNC2H1, B3GLCT, AP3B2, TINF2, RIMS1, CNGA1, BEST1, TOPORS, CEP19, JAG1, CSPP1, EFEMP1, REEP6, CYP27A1, SSBP1, KIF7, RP1L1, TIMP3, CTC1, TTC8, TYRP1, AIRE, RGR, HCCS, MAPKAPK3, BBS12, PRTFDC1, ACBD5, P3H2, TUBB4B, TYR, WHRN, CUBN, CLN5, NEK2, AHR, LRMDA, ATP13A2, TMEM126A, BMP4, NBAS, CRB1, RD3, TTC21B, FLVCR1, ZNF513, MMACHC, PRPF3, IFT81, RLBP1, RIMS2, OFD1, WDPCP, AMN, LRP5, PRPS1, SLC6A6, TPP1, COL11A2, BBS4, OPN1MW, MIEF1, PDE6H, NRL, GNAT2, RB1, RS1, CRX, RAB28, PEX2, IRX5, VPS13B, TMEM231, GUCA1B, CNGB1, INVS, MAK, SLC24A1, SNRNP200, ENSA, RP1, SLC24A5, GNPTG, BCOR, TRNT1, FOXC1, SAG, CIB2, KIF11, ESPN, WFS1, BBS9, GRK1, PCYT1A, CACNA1F, CA4, DRAM2, ITM2B, ERCC6, HGSNAT, MERTK, ADGRA3, PAX2, TCTN2, SLC37A3, GP1BA, NYX, TEX28, UBAP1L, OAT, GRN, PODNL1, CEP164, MFRP, ZFYVE26, MKS1, ARMS2, CEP250, PROS1, CYP1B1, GUCA1A, MYOC, ATXN7, TIMM8A, TULP1, RDH11, TREX1, GNB3, TCTN1, ROM1, PDZD7, TTLL5, USP45, LAMA1, TSPAN12, TMEM237, C3, CTNNA1, RP2, ZNF408, DHX38, PGK1, VSX2, CEP78, MFSD8, BBS10, CLRN1, FREM2, RPGR, FREM1, COL4A1, TUBGCP6, NR2F1, EYS, ARL2BP, CEP41, SRD5A3, ELOVL1, KCTD7, VAX1, GDF6, GRM6, BBS7, LZTFL1, ELOVL4, PDE6B, IQCB1, FOXI2, ARL13B, OTX2, PRDM13, CNGA3, KLHL7, PPT1, ASRGL1, CYP2R1, CFB, WDR19, RPE65, NPHP3, DHDDS, UNC119, NR2E3, GPR179, ADAMTS18, ARL3, FSCN2, CDHR1, RPGRIP1L, PAX6, RBP3, MKKS, COL9A2, KIZ, CNNM4, RGS9, IMPDH1, SPG7, INPP5E, AGBL5, KIF3B, RGS9BP, TEAD1, BBS5, PLD4, PANK2, GRIP1, HMX1, ADGRV1, ABCA4, IKBKG, SAMD11, CCT2, VCAN, IFT38, ITIH2, OPN1SW, AIPL1, ARSG, IDH3B, CHM, COL9A1, KCNJ13, POC1B, IDH3A, NAALADL1, ERCC8, RDH12, CFH, OCA2, ABHD12, CYP4V2, CTSF, LCA5, SEMA4A, PCDH15, LRP2, PROM1, PRPH2, FAM161A, PHYH, PLA2G5, PRPF6, TRPM1, NPHP1, CTSD, SCAPER, CCZ1B, COL11A1, WASF3, CNGB3, BBS1, TUB, LIG3, DMD, CLN6, AFG3L2, ABCC6, STRA6, PITX3, IFT140, RP9, RDH5, PNPLA6, HMCN1, MFN2, IFT172, RHO, SLC45A2, CC2D2A, IMPG1, SLC38A8, PDE6A, COL18A1, TTPA, NEUROD1, ARL6, OPN1LW, SMOC1, PDE6C, PRPF4, MSTO1, ZNF423, SPATA7, FOXE3, BBS2, TUBGCP4, ALPK1, FBLN5, CWC27, GPR143, USH1C, CLN8, IFT54, RCBTB1, NMNAT1, LRAT, ADIPOR1, PEX7, BBIP1, RBP4, CDH3, PLK4, LRIT3, PDAP1, SLC7A14, CTNNB1, TRIM32, POC5, PRPF8, PRCD, SDCCAG8, TCTN3, CERKL, TMEM216, PEX6, MTTP, EXOSC2, IRX6, SPP2, FUT5, GNAT1, COL2A1, TMEM67, CAPN5, CLN3, ATF6, SOX2, C1QTNF5, ATOH7, CEP290, CACNA2D4, OPA3, GUCY2D, NUMB, KCNV2, RTN4IP1, PITX2, OPA1, CABP4, KIAA1549, IFT74, PCARE, USH1G, ACO2, AMACR, AHI1, NPHP4, CDH23, MYO7A, ALMS1, PITPNM3, MVK, PRPF31, WT1, SLC25A46, USH2A, ARHGEF18, EMC1, PDE6G, RAX2, IFT27

Column: 13073_2023_1277_MOESM1_ESM.xlsx-Table_S8-Unnamed_1
Genes (76): IFT81, ABCC6, CNGA1, WDPCP, BMP4, OCA2, SEMA4A, ASRGL1, TINF2, VPS13B, NUMB, ENSA, TULP1, RIMS1, CERKL, AP3B2, RCBTB1, PITX3, NPHP1, TMEM216, FUT5, KIF11, AGBL5, USH1C, ARHGEF18, TMEM237, FREM1, ABHD12, ZNF423, AMACR, NRL, VCAN, SMOC1, CTSF, PAX6, TRIM32, TRNT1, PGK1, ERCC6, PLK4, IFT38, CNGB1, TOPORS, P3H2, RIMS2, CTSD, BEST1, GNAT2, SLC24A5, IFT54, TEAD1, DYNC2H1, PLD4, MERTK, RBP4, C3, CRB1, DRAM2, BBIP1, MAPKAPK3, EYS, SPATA7, ACBD5, GRIP1, PEX2, HMX1, TREX1, PAX2, OTX2, ARL13B, ALPK1, IFT74, RAB28, ARL6, SCAPER, RDH12

Column: 13073_2023_1277_MOESM1_ESM.xlsx-Table_S11-Unnamed_4; 13073_2023_1277_MOESM1_ESM.xlsx-Table_S11-Unnamed_5
Genes (252): CDH23, TSPAN12, ERCC8, MYO7A, TREX1, NPHP3, TTC21B, CSPP1, IFT54, RLBP1, VSX2, GNB3, GP1BA, PROM1, AHI1, CIB2, CRX, MTTP, BBS5, CYP4V2, PITX2, CDH3, NYX, PDE6G, RDH5, ARMS2, TRIM32, CABP4, FRAS1, WDR19, TYR, RAX2, TRPM1, HGSNAT, POMGNT1, MMACHC, CDHR1, CEP19, PDE6A, SNRNP200, NEUROD1, USH1G, ADAM9, DHDDS, CUBN, INPP5E, FREM2, PEX2, MFSD8, C3, GRIP1, FOXE3, MKS1, IMPG2, AMN, CYP27A1, GNPTG, TMEM67, PITPNM3, IFT172, CTC1, SLC24A1, PDZD7, PEX1, PRPF6, COL9A2, CRB1, GRN, TINF2, BBS1, EFEMP1, PAX2, BBS12, MVK, NMNAT1, SDCCAG8, PRPF4, WT1, ALMS1, MAK, CLN8, RBP3, CEP290, IMPDH1, BBS4, DMD, FZD4, KLHL7, CLN3, BBS9, GUCY2D, COL4A1, ATOH7, GNAT1, NDP, IQCB1, CNGA1, TMEM216, CFB, PRCD, ERCC6, PRPF31, B3GLCT, CC2D2A, USH2A, STRA6, PCDH15, SAG, RHO, KCNV2, CTSF, KCTD7, BBS2, NRL, ADGRV1, LRIT3, CERKL, OAT, MKKS, RD3, JAG1, NPHP1, TYRP1, GDF6, BBS10, FOXC1, WFS1, CWC27, GNAT2, OCA2, TPP1, PEX6, GPR179, BMP4, TCTN1, ARL6, HK1, AIRE, CNGB3, RP1L1, SCAPER, IRX5, SRD5A3, SLC25A46, AFG3L2, RIMS1, CYP1B1, C2, COL18A1, CNGB1, LCA5, PRPF8, ESPN, AMACR, CEP41, RAB28, UNC119, WHRN, EYS, FBLN5, CTNNB1, ABHD12, PANK2, RP2, RGR, GUCA1B, HMCN1, COL2A1, RP1, VCAN, TMEM231, PEX7, RBP4, RDH12, MERTK, TUBB4B, KIF11, LRP5, NPHP4, KIF7, C1QTNF5, CEP78, BBS7, SOX2, TRNT1, CNNM4, TTPA, CTSD, MFN2, ZFYVE26, SEMA4A, FLVCR1, RPGRIP1L, PHYH, OPA3, FAM161A, CFH, OTX2, BBIP1, OPN1SW, IFT140, TMEM237, FREM1, PPT1, WDPCP, PDE6C, PAX6, ARL3, CLN6, TUBGCP6, ATP13A2, TMEM126A, SPATA7, PRPH2, AIPL1, OPA1, ZNF513, CA4, COL11A1, USH1C, PDE6H, BEST1, TIMP3, VPS13B, CLN5, ELOVL4, CACNA2D4, CEP164, TTC8, RB1, TCTN2, HMX1, DYNC2H1, NR2F1, NR2E3, LRP2, CNGA3, COL9A1, TIMM8A, COL11A2, SLC45A2, PRPF3, PROS1, ABCA4, ARL13B, VAX1, RPGR, RTN4IP1, OFD1, INVS, LRAT, SMOC1

Column: 13073_2023_1277_MOESM1_ESM.xlsx-Table_S13-Table_S13_Overview_of_the_span_of_internal_ribosomal_entry_sites_IRES_contained_in_the_5_UTR_of_IRD_genes
Genes (92): TCTN2, PRCD, SCAPER, ACBD5, LRP2, FUT5, ABHD12, IMPG1, ARL2BP, PEX1, AHR, VAX1, CEP250, SLC25A46, RGS9, USH1C, MVK, IFT140, RBP3, COL4A1, EYS, CTSF, PRTFDC1, ELOVL1, DHDDS, TSPAN12, FZD4, ABCA4, HCCS, PEX6, IRX6, BMP4, B3GLCT, PITPNM3, PCARE, ASRGL1, WFS1, SRD5A3, ARL13B, WDPCP, PRPF8, CIB2, RP1, SNRNP200, IFT172, PDE6A, SPATA7, MAPKAPK3, SEMA4A, SMOC1, GDF6, FOXC1, FRAS1, C3, TOPORS, IMPG2, RHO, COL11A1, PDZD7, CEP78, NR2F1, RP1L1, SAG, PRPH2, TMEM237, IRX5, CTNNB1, ARMS2, COL9A2, LCA5, ADGRA3, ERCC6, SOX2, ATOH7, DTHD1, ZFYVE26, AIPL1, BBS9, OFD1, CROCC, LRIT3, GRK1, TRPM1, EFEMP1, FSCN2, RTN4IP1, FOXI2, IFT54, CLN6, REEP6, SPP2, MFRP

Column: 13073_2023_1277_MOESM3_ESM.xlsx-GE_uAUG_gained-Gene
Caption: of 5’UTR genomic variation to IRDs, we performed a variant analysis within the selected 6**3**  Additional file 3: Dataset S1. Annotation of the 1,450 5’UTRs variants that remained after functional classification and filtering. For each cohort (GE or CMGG) there is one tab per functional category
Genes (43): ALPK1, IQCB1, MIEF1, PDE6H, JAG1, LRP5, RPGRIP1L, GP1BA, TRIM32, NUMB, NPHP4, IFT54, USH2A, OCA2, PCDH15, GPR179, CERKL, ATXN7, RAX2, ABCA4, PLA2G5, EFEMP1, LOC128706666, PDZD7, DMD, MYO7A, CNGA1, INPP5E, MKKS, TEAD1, WDPCP, PITX2, FREM1, IFT140, RD3, RDH12, ABHD12, NYX, PRPH2, FZD4, CEP250, P3H2, CACNA2D4

Column: 13073_2023_1277_MOESM3_ESM.xlsx-GE_uAUG_gained-SYMBOL; 13073_2023_1277_MOESM3_ESM.xlsx-GE_uAUG_gained-HGNC_ID
Genes (42): CACNA2D4, USH2A, IFT140, MIEF1, NYX, IFT54, IQCB1, PDZD7, ALPK1, CNGA1, FREM1, TEAD1, TRIM32, RAX2, RDH12, CERKL, WDPCP, PCDH15, NUMB, EFEMP1, INPP5E, DMD, ABHD12, NPHP4, MYO7A, LRP5, CEP250, P3H2, ABCA4, MKKS, PLA2G5, RPGRIP1L, GPR179, FZD4, PITX2, ATXN7, PDE6H, JAG1, PRPH2, OCA2, GP1BA, RD3

Column: 13073_2023_1277_MOESM3_ESM.xlsx-GE_uAUG_gained-SpliceAI_pred_SYMBOL
Genes (39): LRP5, JAG1, OCA2, PITX2, RPGRIP1L, TRIM32, ALPK1, CACNA2D4, INPP5E, CERKL, FREM1, DMD, PLA2G5, IQCB1, GP1BA, MKKS, RDH12, TEAD1, NYX, MIEF1, MYO7A, ABCA4, PCDH15, PDE6H, ATXN7, CEP250, FZD4, IFT140, RAX2, PRPH2, RD3, WDPCP, PDZD7, CNGA1, ABHD12, EFEMP1, IFT54, P3H2, NPHP4
